Source: Rummagene, which extracts columns of genes from supplementary tables. Genes are given as human symbols even where the study used another organism, and not in the table's order.

Genes (110): BST1 HLA-C RP2 IGF2R CPNE3 RAB31 MUC17 ASXL3 VASP HYDIN GNAI2 ROS1 MMP9 ARPC5 EMB CD53 CR1 FCN1 ACTB MYH9 HEXA ASAH1 BPI MLLT10 STOM MRS2 RTN4 NPC2 DDTL MMP8 TRAM1 PRTN3 CD47 RAB5C APBB1 CTSG CAPZB VNN1 ERO1A CAP1 ZBED5 MS4A3 PEBP1 PTPRC GALNS PCBP1 TMX3 UBA6 GNS CD63 CENPU F11R HM13 IFT27 MGA FCAR KMT2A PGAM1 ARF1 OLFM4 SERPINA1 TOR2A SIMC1 CHD4 XIRP2 PRKDC ERVMER34-1 RNASE3 ARPC4 LY75 GMFG ARL8A SYPL1 CXCR2 STIM1 SEPTIN6 LAMP1 QSOX1 DYSF LYST ERAP1 LAMP2 MEIOB ICAM3 APMAP CAPG CD101 ACTG1 SIRPA CNN2 PPIA RTN3 PRDX3 CPSF4 CD68 CD177 NCF2 MUC16 LCN2 VCAN FLNA ACTN4 AP1B1 MXRA5 PILRB HEXB LMAN2 NLGN1 SPAG1 VNN2
Column: 42003_2021_2555_MOESM8_ESM.xlsx-5_Glycoproteomics_EThcD-Unnamed_26
Caption: Supplementary Data 5

Paper: PMC8390755
